Paper: PMC10854043
Gene lists read by software from the paper's tables and supplementary files (Rummagene). Names were converted to human gene symbols, whatever the organism studied; row order is not kept.

Column: 12863_2024_Article_1199.nxml-Table_1-Gene
Genes (7): ANGPTL6 DNMT1 ICAM1 ICAM3 ICAM5 MRPL4 RDH8

Column: 12863_2024_1199_MOESM1_ESM.xlsx-TableS4-Unnamed_1
Genes (17): ANGPTL6 DNMT1 EIF3G FDX2 ICAM1 ICAM3 ICAM4 ICAM5 MRPL4 P2RY11 PPAN RAVER1 RDH8 S1PR2 SHFL TYK2 ZGLP1
